Paper: PMC8920446
Gene lists read by software from the paper's tables and supplementary files (Rummagene). Names were converted to human gene symbols, whatever the organism studied; row order is not kept.

Column: ACEL-21-e13545-s001.docx-6-Unnamed_0
Caption: cell counts, routine laboratory tests, echocardiography, and spirometry were in the normal range (Tables **S1**)  Supplementary Material  Click here for additional data file
Genes (15): FOS BGN MAF DCN NLRP2 DNAAF3 MKRN3 ARG1 KLHL31 LPAR6 RETN S100A8 S100A9 CHI3L2 MMP8

Column: ACEL-21-e13545-s001.docx-7-Unnamed_0
Caption: cell counts, routine laboratory tests, echocardiography, and spirometry were in the normal range (Tables **S1**)  Supplementary Material  Click here for additional data file
Genes (39): CD14 POGLUT2 ZNF551 FOCAD TEKT2 FGR S100A8 LGALS3 P3H1 IL7R SCARB1 MNDA FCN1 TUBB1 EFNA1 THNSL1 DNASE1L3 PLS3 S100A12 IFI30 PLAU F13A1 VCAN PGM5 TUBA4A SLC2A3 RPS28 CLEC9A S100A9 CLEC7A EFHC2 LCK ZBTB8A GATM CALN1 LYZ NMNAT3 THBS1 FPR1
